Paper: PMC9132654
Gene lists read by software from the paper's tables and supplementary files (Rummagene). Names were converted to human gene symbols, whatever the organism studied; row order is not kept.

Column: ECAM2022-8441938.nxml--Target
Caption: 7. This network consisted of 190 nodes (1 TXS formula node, 52 compounds, and 1**3**)  The pharmacodynamic targets of TXS for ADPTGS2PTGS1HSP90AA1ESR1PRKACARXRANOS2ADRB2TNFTOP2A
Genes (10): TOP2A ADRB2 HSP90AA1 PRKACA TNF PTGS1 NOS2 ESR1 PTGS2 RXRA
